Paper: PMC13562267
Gene lists read by software from the paper's tables and supplementary files (Rummagene). Names were converted to human gene symbols, whatever the organism studied; row order is not kept.

Column: Table2.xlsx-Supplementary_Table_3-gene
Genes (1748): THSD7B CRTC3 CDH13 PLEC OLFML2B CDK15 ARAP1 SMAD3 SERPINF1 PPP1R12B FHOD3 IL17B SNX33 INSIG2 PHLDA1 ZNF677 RDX LRRN4CL LPCAT2 CD9 SERPINB8 PCGF6 UBTD1 B3GLCT ARL4C CDA FEZ2 SCUBE3 HIP1 FABP3 OAS3 COLGALT1 POFUT4 FGFBP1 FLNC DAPP1 WWC3 HOXA3 NPR2 SCARF2 PID1 RGS8 MMP3 PITX3 TMEM132A RNF213 CATSPER1 TMEM35A ISM1 COL13A1 PXDNL ALCAM NRK GGT5 TCP11L1 FAM114A1 EIF2S3 SRGAP2 F3 FBLN1 NFE2L3 GNA15 FOXN3 KCTD20 CDC42EP3 PRND GALNS SMTN PROSER2 PALM QTMAN DSTYK IL20RB PLXNA4 ZFP36 PRTG RRAD STAMBP ACTG2 GREB1 CHSY1 RGS3 TAP1 CD99 SLC43A3 MPZL3 TBX2 SPARC SNAI2 ITGA6 CALU CRYBG1 GEM LPAR4 ZFHX4 THPO TMEM154 FLNB PLAUR TMEM215 RHOG NTM PHETA2 FCGR3A CLEC5A GRID1 IFIH1 PTGIR RBFOX2 CTHRC1 ZNF436 COL6A2 WTIP FOXO3 AREG HTR2A GADD45B TGM2 RBMS1 XKR5 S100PBP NIBAN1 CORO1C TMSB10 UNC5B SMCO2 SMURF1 RALA IFIT2 KLF8 ARF4 TMEM158 RHOD PIEZO1 CNTNAP1 PDLIM1 PLIN3 TTC28 PLK3 CILP2 NRP2 SFRP2 RARS2 SNTB2 GDF5 ST3GAL1 PDE1B A2M TWSG1 S100A4 FMO4 NOTCH1 EVA1A PRELP FZD7 SLC12A4 SNX18 KRT6A HDAC4 C5orf46 GTPBP2 COL4A1 B4GALT1 SLC16A2 ABL1 ETV6 PDGFC RORA SYNPO2 MITF UBE2Q2 TMC6 CCN3 PRIMA1 RAP2B MDFIC GPC6 ARHGEF17 RAB31 STMN2 RUNX2 CREB5 PRDX1 DCHS1 YBX3 PACS1 SPON2 GLI3 A4GALT ANGPT2 NT5DC2 MRAS P4HA1 MAF COL3A1 HAND2 GJB5 CST2 BHLHE40 STON1 PAPPA NXN KLHDC8B SLC2A9 TRIB1 BEND6 CD109 RAB38 CCND1 PPP1R18 LAMB2 HOMER3 PARVA KIT RAB42 PHYHIP ZNF728 BMP1 BMAL2 WDR41 ADGRF5 NT5E TPM2 KCNMB1 MCTP1 MYO1E LUM MFAP5 TRIB2 SSR3 NUDT11 ADGRD1 ADAMTS4 CX3CL1 IL4R RAB32 MMP19 RASGRF2 MCAM ANXA1 NUDT10 SPHK1 EDN1 NOX4 TAFA5 NINJ1 RTL3 CTSL PPP1R15A SLIT2 FRRS1 GDNF ARHGAP10 PTPRE SMAD7 INHBB SLC20A1 RHBDF2 SELENON MED15 CXorf38 COL1A2 FERMT2 KLK6 ARL10 THNSL2 CATSPERT CSPG4 CPNE2 GBP3 CHSY3 MOV10L1 MARCKS RND3 C5AR2 TRIM61 LAMA3 RAI14 PAQR7 RARG RCC2 PCDH12 ADAM19 NPR3 HLA-C C1QTNF6 IGFBP3 FNDC1 IFITM3 MICAL2 KIAA0930 SBNO2 PCDH18 ZFP69B PODN MRC2 ARHGAP23 ITGA3 CCDC54 NR3C1 SERPINB3 NEK6 CLTCL1 TIMP2 ACOT9 FAP PRPH2 MME MYOZ3 CAP1 RAB9A C1orf216 OSR2 AP3S1 EFNA5 ATP1B3 ALPK2 KCNAB1 UAP1L1 SLC38A6 LBH FSCN1 HOXB4 MFAP4 PGF EGFL6 B4GALNT1 PGK1 TRIM8 SHISA4 TCIRG1 CAMK2A FSTL3 WDR1 PAMR1 LXN RMDN2 SNCG AHR SDC3 TGFB2 POSTN SH3BP2 MANBA ICAM1 TNC GPR161 NKAIN4 ACTB FCHSD2 WT1 CPA3 TNS1 LDLRAD2 GJA1 TNFAIP6 MKX SPSB1 DEPDC7 PLIN2 AMIGO2 HOOK3 FKBP1C PRRG3 PLAGL1 PTPRD SFRP4 DDAH2 SOX11 VANGL1 NCS1 NKX3-2 MDFI SPECC1 VEGFC RELA KCMF1 CNRIP1 IRS1 IHO1 ITPR3 SLFN12 IGFBP5 CLDN1 KYNU PLXNC1 SLC16A14 COL7A1 SCUBE2 MRGPRF COL8A1 PPEF1 TBC1D16 GJB4 OSBPL10 PC AP1M1 KLHL5 ATP10A VIM CYB5R2 ANXA6 ARSI BCAT1 TES KANK4 RBMS2 EHD1 FKBP1A TUBA1C SOCS5 TPBGL TRAM2 NCF2 DKK2 RORB ZNF423 COL5A1 ARHGAP28 DCUN1D3 LHB ZNF697 KLK4 IGFL2 PPP1R14A TACSTD2 SORBS1 GPR176 IL15RA AGPAT4 PEA15 TMEM47 CST1 TGFA THBS4 HAS2 FOXF1 SCT GAL3ST4 SPOCD1 ANXA3 CDCP1 SEPTIN11 CCL11 ROR2 LGALS1 NKD1 BST1 S100A9 IGFBP7 MFHAS1 PYGL PROM2 TENM3 RSAD2 CNN2 TRIP10 BEST1 PCDHGB6 INPP4B IRAK2 SLITRK3 IFFO1 CNTN4 NRBP1 GBP1 GPR157 FZD1 SH3RF3 MB21D2 SHISA6 PLEKHG2 PTGS1 MAP3K6 PGM5 C8orf58 STAT1 RBSN HIVEP2 NEXN TTC7A COL5A3 ANKRD35 PHTF2 CPXM2 BEAN1 PHLDA3 MUC16 EPSTI1 HEBP1 EHD3 BAP1 LY6D RHOQ PTEN CCDC80 FKBP14 ZBTB8A MPZL1 TYMP ZBTB46 RASA3 TNFRSF19 COL22A1 SPG21 PRXL2C GLI2 ENPEP ARMH4 ARID5B ITGB6 DGKI MSR1 PPARD VGLL3 CAMK1G SEMA3F ANTXR2 SLC16A3 RCN3 ACO1 ADAMTS16 PRDM2 TUBA1A PTGFRN TMEM200C MN1 TMEM127 LZTS1 CDH11 MXRA8 TWIST2 SAMD4A LEF1 SLC46A3 PTPRU MOXD1 TLN1 GJB2 CD276 OSBPL3 MSANTD3 EVC AASS ADAMTS12 RTN4 MX1 HLX TCF4 COL5A2 PTGES SORBS3 CAVIN4 PIAS3 SGIP1 CPED1 FGD1 TMEM41A TRIM5 BOC TRANK1 KIF7 LTBP1 COL6A3 THSD7A ARSB CD58 PEAK1 LAMC1 SLC37A2 FAM168A TPP1 STC1 SEPTIN9 TNS3 KLK8 FSTL1 LILRA6 DES CCBE1 TREM1 DAAM2 GLIS1 AKAP12 KIRREL1 PHLDB1 CLMP WASF2 LMOD1 COL4A5 NUMBL GPC1 MCL1 RIC1 FOXC1 XIRP1 KRT5 PSMB9 MSC ACTN4 IFI44L ABCA1 CMTM7 SEC23A RBMS3 ANGPTL4 SMO LOXL3 SPMAP2L EXTL2 CCDC8 PCDHGA12 MAP4K4 GPX7 COL8A2 DKK3 CCDC74A PRKD1 PLSCR1 CCDC81 MYD88 ADGRF4 GPX8 CXCL8 ATXN1 ADAMTSL1 LURAP1 GUCY1A1 OAS2 ITGA5 P3H3 PRR16 RFLNB SRF CCN5 CALHM2 CSRP2 ACSF2 NFIL3 HOXD8 RAB7B CHST3 CAPG FMOD DCLK3 OLFML3 G6PD PPP4R1 CMTM1 LDLRAD3 VASN AK4 CCL13 PPFIA2 NIBAN2 CMYA5 EPHA3 ADAMTS14 CYP27C1 ANOS1 NAALADL1 IFITM1 CMTM3 PCSK5 YPEL4 WWTR1 GLT8D2 C1R CYBA PPIC IQCJ-SCHIP1 F2R ITGBL1 HMCN2 DAB2 COTL1 MYH13 CASP8 IL18 PIEZO2 MEGF6 P3H1 BCL6 CD47 EPHB2 PLXDC2 AKT3 STING1 TRIM14 MSRB3 CTSC GALNT10 QKI TGIF2 TPM4 TNS4 C3orf70 GREM2 HS3ST3A1 ZYX SUPT20HL1 TSKU IRF1 CGB8 FIBIN APCDD1 VPS35L CTSH FZD2 KCNJ12 RGMA UBE2L6 NKIRAS2 SNAI1 ZEB2 PDE4A DEGS1 RAB23 WBP1L CRLF1 SEMA3A SLC36A1 DIPK2A RERG APOL2 PLOD1 TBC1D2B YAP1 ZNF486 TWIST1 BIRC3 MATN3 EMX2 EFNB2 PLXNA1 KRT6B GXYLT2 LARP6 OSM ITGB1BP1 LOXL2 SYNPO HERC6 STARD13 CCN4 NECAP2 MAP1A TRIM6 NLGN2 FBXL7 ACAN DUSP1 ZCCHC24 SACK1A TSHZ2 GPR85 TNFSF10 COMP PRPS2 SRGAP2C DRAM1 CYGB NR4A1 TNFSF4 BMP8A GPR137B GLIPR1 HSPA12B ARHGAP20 RASSF8 TNN SOD2 EFEMP2 RARA KLF13 NTMT2 EGR2 FGD6 TSPAN18 PGAM1 DKK1 LRRN1 P2RY2 ITGB1BP2 INSYN2B ALDH1L2 PKD2 POGLUT2 EFEMP1 C1QTNF3 MELTF SUMO3 NAB2 SULF2 GJC1 ALDH1B1 EIF5A2 HNMT TRPC1 LRRC8A PLXND1 DACT3 ASAP1 PXDC1 TNFAIP2 PCDHGC3 LGMN FBXO32 GSDME MARVELD1 OSMR TBCEL FNDC4 COL18A1 SNED1 TPGS2 IRAG1 MEX3B ATP8B2 ZBTB47 NCKAP5L TAP2 MYADM OR51E2 AMOTL2 HSD17B6 ITGA11 VASH1 NR2F2 DLC1 MYO9B AP2M1 CASQ2 RPL39L TPM1 PLS3 FN1 PDPN SACS NOD2 XAF1 UPK3B LIMS2 MYO1C HTRA3 SUPT20HL2 STS F13A1 ARL4D NBL1 CAPN2 COL16A1 PLXDC1 SAR1A HECW1 FAM3C MYLK FGF2 GDF6 PYGO1 DUSP5 MMP2 MMP16 FCGR2A FOSL2 ADARB1 CD44 P2RX7 CCDC71L GLI1 FOXO1 SORCS2 LRP12 GAREM2 TMEM185B PTTG1IP VAT1 PLN RRAS FRMD8 KIF26B ECM2 C3orf80 PLTP CLIC4 SLC66A3 KCNE4 LATS2 MYH10 CPZ COX7A1 SPOCK1 COLEC12 DCN BCHE FBN1 EDNRA MYL12A LAPTM4A B2M CCSER2 TRIP6 ANTXR1 NINJ2 PRICKLE2 RTKN2 PCOLCE GLP2R TRPS1 PALLD PXDN ADAMTS5 JAM3 EML1 LAMB3 FAT3 OMD B3GALNT1 RGS16 APOL1 LRP1 IL1R1 KDSR SLC12A8 FBLN2 DCBLD2 SLC7A7 SP100 PIM1 LACTB CSTA CHRD TSPAN6 KRT16 C1QTNF5 PCED1B PTGS2 CHRNA1 ADAMTS2 COL24A1 ARHGEF25 TSPAN5 WASF1 TMEM106A CACNA1E GADD45A FKBP10 KRT7 ZEB1 SYNC TEAD3 ERMN CTSZ IL2RG SERPING1 ACSS3 EGR1 SLC2A3 TIPE1 HEG1 SP110 ADGRG3 KRT14 VGLL1 YWHAZ RECK RSU1 MAPK7 TAGLN PTPRG HIC1 DACT1 SVIL LAMC2 BTBD19 TM4SF1 AHNAK2 COL15A1 VSTM4 CNTLN TRPV4 EOGT KCTD17 TBX3 SYNDIG1 PLPP4 NKD2 PCSK6 DPP3 JCAD ZFP36L1 RARRES1 TNFRSF21 FAT4 ITGB5 GAS1 TNFSF11 FLNA TMEM50A C1QTNF7 ZFPM2 ZMAT3 ADAMTS7 UBE2E2 LITAF PLPP7 SLC11A1 PTHLH ZNF521 MGST1 ASAP3 ITGA9 PLAU UBASH3B MFGE8 AVEN MAP4 EN1 ZBED1 ROR1 DIO2 SLC24A2 SEMA7A HEXIM1 TTL TRIM59 MPDZ CORIN NR2F1 HFE IGDCC4 MYOZ2 HYCC1 SMIM10 SLITRK4 WNT5A MYOF PALM2AKAP2 AEBP1 VDR BTG3 MRTFA DRC11 SPAG9 TENM4 RHOA SDC2 MMP11 BDKRB2 RIGI ENC1 GLB1L IFITM2 MAP3K8 ABLIM3 NREP OLFML2A ITGB3 OSBPL5 DDIT4 IFFO2 DDIT4L B4GALT2 EREG LIMS1 FXYD5 SYDE1 SSH1 CYB5R3 DSE SLC35F2 SPP1 CDK2 TSHZ3 CRISPLD2 EDIL3 SEC14L2 STEAP3 CGB5 PI4K2A RHOC GUCY1B1 CNN3 NCAM2 TMEFF1 LOX MEX3A ALDH1A3 SIAH2 TNFRSF12A SAMD14 ITGA1 RAB7A PRICKLE1 NDE1 KLF6 DOCK5 RARB PDLIM3 SHISA5 CREG1 GASK1B IGF2BP2 PPP1R3B WNT2 MXRA7 STEAP1 AQP9 MFAP2 CLDN11 GREM1 SAT1 PKM NRP1 DUSP14 TCF21 TMEM200B EID1 MYL4 BICD2 CGAS CAV2 SUFU THBS3 NR1H3 ENTPD1 IGSF3 MORF4L1 C18orf54 KLF9 CLCF1 SHISA2 LTBP2 GNB4 DOK5 FILIP1L CELSR1 JPH2 OLR1 DNAJB5 CHST11 CHN1 CNN1 RBPMS2 RNF135 DTX3L ETS2 TMEM200A EMILIN1 PRSS23 PLAAT4 BMPR1B TMEM45A XXYLT1 PRAG1 TNFRSF10A CYTL1 AGTRAP CCDC9B ZNF880 CTSO PDGFRA COL1A1 DDR2 ID3 KRT17 CDH3 RAB34 CD93 CEBPB ST6GAL2 C1orf198 CD248 BAG3 VSIG10L DENND5A LTBP3 TEAD2 SSC5D SERPINH1 RNF144A TSPAN4 PDZRN3 COL12A1 KANK2 DOCK4 FHL3 USP4 MMP17 MXRA5 THBS1 COPZ2 PCDHB15 GAS7 EHD4 TSPAN14 TIMP3 PMEPA1 TPSD1 HACD4 WNT7B SUSD5 SLFN11 SERPINE1 PRRX1 IFIT3 CRTAP KRTAP2-3 GNAI2 CRISPLD1 TMSB15A IL17RD CAV1 TCF7L1 TGIF1 KRT13 PLCD1 SAMD9L PDLIM7 NTNG1 VCAN TMEM43 EFHD1 PMP22 CALHM5 ITGA8 APBB2 JDP2 HRH1 HHIPL1 DNAJB4 ITSN1 CTSK CSRP1 ISLR HK1 TNFRSF10B MAMDC2 RMDN3 RAB3IL1 ACTG1 DOK1 IL17D CNOT12 GBP2 IAH1 TRPC3 STRA6 ANO1 NPTX1 TRIO FRMD5 KRT80 FGF7 MTHFD1L SH3BGRL TGFB1 ELN FKBP7 PTK7 ABTB2 LIMK1 CPPED1 C1S SKI C5AR1 OSTM1 CALB2 WNT7A CSGALNACT2 DRP2 STAT2 LIX1L KCTD10 SFXN3 RHOBTB1 BGN CMKLR2 EPDR1 DBN1 MSN ENOX1 FAM180A ANO4 DDX60L SNX29 MLLT11 TGFBR2 MFAP3L CFH SZRD1 PDLIM2 GPR4 RALB LRRC38 RNF217 STK38 PARP14 CALD1 FOSL1 ADAM22 TRNAU1AP APBA2 UBE2E3 RAB11FIP5 MBOAT2 SLC6A1 SLC25A43 PDE3A OR51E1 PARD3B MET ACTN1 PLSCR4 LHFPL6 KIF17 TGFB1I1 TMEM51 NKX2-3 HSD3B7 KIAA1614 PRDM1 MAEL AFAP1L1 LAMB1 HLA-B SULF1 CCDC50 ANKRD6 PDE5A CTSS CTIF DUSP7 BICC1 G0S2 COL4A2 CAP2 PLOD2 NIN CYTH3 IKBIP MC2R PARP9 SPART ISLR2 RTL8C DHX58 MMP23B PRRX2 PXYLP1 IFI16 ISG15 COL11A1 PTMA LAMA4 QPRT PDLIM4 LAMA2 RILPL1 DSEL GJB3 HTRA1 SVEP1 EHD2 THBS2 GLIS2 RGS2 ANXA8L1 ANGPT1 PDGFB S100A11 SH3PXD2B JUN RUNX1 AZIN2 DIPK1A HSPG2 DENND2C ANXA2 MALL CCN1 MMP9 CNPY4 LAYN PLA2R1 SLC16A10 CAPZB NDN LAMP5 LDLRAD4 DCBLD1 PDZRN4 KCNMB4 KLHL10 COL10A1 PABPC4L TTC9C LY6E NID1 GUCY1A2 CTDSP2 AXL TGFB3 SLC2A1 FZD8 METTL24 ENDOD1 NOD1 MEIS3 GPNMB ARPC5 RNF24 MS4A2 C8orf34 NAV3 TPBG RCBTB2 PACSIN3 TMSB4X ARPC2 PHLDB2 TBC1D2 KLHL4 CHST15 FOXO3B NOTCH3 MINAR1 ADAMTSL4 PRR5L APOBEC3C RTL8B CSMD2 LOXL1 PROS1 TFE3 SH3PXD2A DIXDC1 NACC2 APELA CAPZA1 GPR21 PLA2G5 DLX5 SEMA4C SCARA3 BASP1 ITPRIP ADAMTS6 HOPX WFDC1 SORCS3 PRKG1 KLF12 PODNL1 BMP8B MYO1H HLA-F TFPI DYSF ANXA8 NID2 TUBB6 IL32 KLF17 ACTA2 FEZ1 POPDC2 HOXA5 RFTN2 LIF GAS6 COL6A1 PHACTR2 ADGRL2 PCDHB7 HHIP CCN2 C1orf54 SPATS2L COL21A1 PTX4 ITGB4 LDHA PLA2G15 AMOTL1 MMP7 RCAN1 PARD6G TMEM26 NMI CLEC11A RRAGC ABCG4 CPXM1 SLC16A1 RAB8B PKIA TNFRSF1A SLC35B4 NETO1 EPYC CEP170 FCAR KCND2 ROBO1 TCEAL7 PML KDELR3 HMCN1 TTC9 OLFML1 CDK14 TACC1 FBLIM1 NRIP3 CFL2 ELK1 NUAK1 H6PD ASPN VAMP7 EPB41L2 CGB7 ZNF362 IFI44 LRRC4C SGCD ELK3 TXNDC2 TSPAN9 HSPB7 MAP7D1 MYH9 FAM20C CCIN ZNF668 ACKR3 FGF5 CASP4 ARMC10 AMZ1 LRRC32 PHC2 NFYB ARHGAP31 RASSF3 GALNT15 TEC MYL9 ADGRA2 THY1 P4HA3 ADGRB2 KERA IGF2BP3 EYA4 COX6B2 PDGFRL NTAN1 DDX60 TNFRSF10D LSAMP TMEM165 SOX4 BNC2 UNC13D CRABP2 EVC2 ABRACL ARMC9 GFPT2 CFLAR RANBP3L SNX7 NRM ZNF99 NHSL2 GPR87 PTGIS PLAAT3 TFAP2A NTF3 MX2 FGF16 ENPP1 CAVIN1 DPYSL3 THOC5 CERCAM AGRN ZNF469 AFAP1L2 HAPLN3 EMP1 ABHD4 SCEL CKAP4 ANXA5 ZFP92 ZNF185 AOC3 NNMT NXPH2 INHBA MYL3 SPON1 BATF FRMD6 GSTM3 KCTD15 ART5 HDAC7 CYBRD1 KCNS3 CMPK2 MPZL2 COPS8 MYH11 RUSC2 ITPR2 BAG2 PPP1R3G SSPN PDGFRB RNF149 CCDC102A C1GALT1C1L GPR68 SLC8B1 PRNP ITPKC METRNL SUGCT ADAM12 SCN2B RYR3 MPV17 MMD S100A3 FBXL22 ADCY3 TUBB USB1 SAMD9 TGFBI RYK NFATC4 CORO6 GPC4 PER1 GINM1 PDE1A WNT10A LMCD1 IL1RAP CHST14 EMP3 MMP14 SMIM3 SLC22A3 CTSB TRIM29 SYK COL4A6 CEMIP EXT1 AR FOXF2 B3GNT9 MMP13 OSTF1 DGKA CTF1 SMOC2 GPR156 TMEM87A SH3BP4 HIPK4 CST6 SLC44A2 ARLN CAMKK2 KIAA1755 ZNF438 FMO1 ARHGEF19 SEMA3D UNC5C TRIL ZNF354C KIAA1217 ERO1A RIPOR1 IFIT1 NRBF2 GNAI3 AJUBA IGFBP4 ABL2 ST8SIA2 PURG ZNF532 PRDM6 DIP2C C1RL LRRC17 FBN2 S1PR3 ZFTA JOSD1 EFS FPR2 FAM228A ATP6V0D2 PLAT CENPP ANGPTL2 DRAXIN DYRK3 DUSP10 TMEM109 VSNL1 KNOP1 APLP2 RIPK2 F2RL2 ALOX15B MAP3K20 MAB21L2 LRRC15 BST2 VASH2 SUSD2 STAC PLBD2 TRIM21 RARRES2 MCC LYPD3 SRPX2 PERP MEAK7 TMEM204 GLUL TMIGD3 EPHA2 STON1-GTF2A1L MICALL1

Column: Table2.xlsx-Supplementary_Table_4-geneID; Table2.xlsx-Supplementary_Table_6-Supplementary_Table_6_Results_of_univariate_proportional_hazard_PH_hypothesis_tests; Table2.xlsx-Supplementary_Table_7-Supplementary_Table_7_Results_of_the_multivariate_proportional_hazards_PH_hypothesis_test
Genes (5): AK4 MET KDELR3 GPR87 PKM
